Source: Rummagene, which extracts columns of genes from supplementary tables. Genes are given as human symbols even where the study used another organism, and not in the table's order.

Genes (212): ADAM12, ADAM19, ADAMTS12, ADAMTS2, ADAMTS4, ADGRA2, ADORA1, AEBP1, ALDH1L2, ANGPTL2, ANOS1, ANTXR1, APBA2, ARSI, ATP10A, AXL, BCAT1, BGN, BICC1, BMP8A, C1QTNF6, C1R, C1S, C3orf80, CALHM5, CCDC74A, CCDC8, CCDC80, CCN1, CCN2, CCN4, CD248, CDH11, CERCAM, CLEC11A, CMTM3, COL10A1, COL11A1, COL12A1, COL16A1, COL18A1, COL1A1, COL1A2, COL3A1, COL5A1, COL5A2, COL5A3, COL6A1, COL6A2, COL6A3, COL8A1, COL8A2, COMP, COPZ2, CORIN, CPXM1, CSMD2, CST2, CTHRC1, CTSK, DACT1, DCN, DKK2, DKK3, DOK5, EFEMP2, EGR2, EMILIN1, EMP3, EPDR1, EVC, FAM180A, FAP, FBLN1, FBLN2, FBN1, FIBIN, FMO1, FN1, FNDC1, FOXC2, FOXS1, FSTL1, FSTL3, FZD8, GALNT15, GAS1, GFPT2, GGT5, GLIS1, GLIS2, GLT8D2, GPC6, GPR68, GPX7, GPX8, GXYLT2, HAS2, HEYL, HHIPL1, HIC1, HS3ST3A1, HSD17B14, HTRA1, HTRA3, IGF2, IGFBP3, IGFBP7, INHBA, ISLR, ITGA11, ITGBL1, KIRREL1, LEF1, LGALS1, LOX, LOXL1, LOXL2, LRRC15, LRRC32, LTBP2, LUM, LZTS1, MATN3, MEDAG, MEIS3, MFAP2, MFAP5, MMP11, MMP17, MMP19, MMP2, MRAS, MRC2, MSC, MXRA5, MXRA8, NID2, NNMT, NOTCH3, NOX4, NREP, NTM, NTNG2, NUPR1, OLFML1, OLFML2B, P3H3, P4HA3, PCDHGA12, PCOLCE, PDGFC, PDGFRB, PDGFRL, PDPN, PLTP, PLXDC2, PMP22, PODNL1, POSTN, PRR5L, PRRX1, PTGIR, PTHLH, RAB31, RAB3IL1, RARRES2, RCN3, RGS16, SCARF2, SDC2, SERPINE1, SERPINF1, SERPING1, SFRP2, SFRP4, SH3PXD2B, SMIM3, SNAI1, SNAI2, SPARC, SPOCK1, SPON2, SRPX2, ST6GALNAC5, SUGCT, SULF1, SYDE1, SYNDIG1, TAFA5, TENM3, TENM4, TGFB3, TGFBI, THBS1, THBS2, THY1, TIMP1, TIMP2, TIMP3, TMEM119, TMEM158, TMEM45A, TNFAIP6, TNFSF4, TWIST1, TWIST2, VCAN, VEGFC, VGLL3, WNT2, ZNF469
Column: Table_4.xlsx-Table_S4_Brown_network_nodes_i-fromNode
Caption: Brown network nodes in WGCNA  Click here for additional data file

Genes (224): ADAM12, ADAM19, ADAMTS12, ADAMTS2, ADAMTS4, ADAMTS5, ADAMTS7, ADGRA2, ADORA1, AEBP1, ALDH1L2, AMIGO2, ANGPTL2, ANOS1, ANTXR1, APBA2, ARHGAP22, ARL4C, ARSI, ATP10A, AXL, BCAT1, BGN, BICC1, BMP8A, C1QTNF6, C1R, C1S, C3orf80, CALHM2, CALHM5, CCDC74A, CCDC8, CCDC80, CCN1, CCN2, CCN4, CD248, CDH11, CERCAM, CLEC11A, CMTM3, COL10A1, COL12A1, COL16A1, COL18A1, COL1A1, COL1A2, COL3A1, COL5A1, COL5A2, COL5A3, COL6A1, COL6A2, COL6A3, COL8A1, COL8A2, COPZ2, CORIN, CPXM1, CSMD2, CST2, CTHRC1, CTSK, DACT1, DCN, DKK2, DKK3, DOK5, EFEMP2, EGR2, EMILIN1, EMP3, ENPEP, EPDR1, EVC, FAM180A, FAP, FBLN1, FBLN2, FBN1, FIBIN, FMO1, FN1, FNDC1, FOXC2, FOXS1, FSTL1, FSTL3, FZD8, GALNT15, GAS1, GFPT2, GGT5, GLIS1, GLIS2, GLT8D2, GPC6, GPR68, GPX7, GPX8, GXYLT2, HAS2, HEYL, HHIPL1, HIC1, HS3ST3A1, HSD17B14, HTRA1, HTRA3, IFITM2, IGF2, IGFBP3, IGFBP7, INHBA, ISLR, ITGA11, ITGBL1, JCAD, KIRREL1, LEF1, LGALS1, LOX, LOXL1, LOXL2, LRRC15, LRRC32, LTBP2, LUM, LZTS1, MATN3, MEDAG, MEIS3, MFAP2, MFAP5, MMP11, MMP14, MMP17, MMP19, MMP2, MRAS, MRC2, MSC, MXRA5, MXRA8, NID2, NNMT, NOTCH3, NOX4, NREP, NTM, NTNG2, NUPR1, OLFML1, OLFML2B, P3H3, P4HA3, PCDHGA12, PCOLCE, PDGFC, PDGFRB, PDGFRL, PDPN, PLAU, PLXDC2, PMP22, PODNL1, POSTN, PRR5L, PRRX1, PTGIR, PTHLH, RAB31, RAB3IL1, RARRES2, RCN3, RGS16, RNF144A, SCARF2, SDC2, SERPINF1, SERPING1, SFRP2, SFRP4, SH3PXD2B, SLC6A1, SMIM3, SNAI1, SNAI2, SPARC, SPOCK1, SPON2, SRPX2, ST6GALNAC5, STC1, SUGCT, SULF1, SYDE1, SYNDIG1, TAFA5, TENM3, TENM4, TGFB3, TGFBI, THBS1, THBS2, THY1, TIMP1, TIMP2, TIMP3, TMEM119, TMEM158, TMEM45A, TNFAIP6, TNFSF4, TWIST1, TWIST2, VASN, VCAN, VEGFC, VGLL3, WDR86, WNT2, ZNF469
Column: Table_4.xlsx-Table_S4_Brown_network_nodes_i-toNode
Caption: Brown network nodes in WGCNA  Click here for additional data file

Genes (14): ADRB2, AKR1B1, AR, CTSK, ESR1, ITGB3, MMP2, PDE10A, PDE1C, PIK3CD, PRKCQ, PTGER3, PTGFR, TLR4
Column: fcell-09-742421.nxml--Gene
Caption: were not found in the PDB database. The molecular docking results are shown in **Table 4**  Molecular docking informationAKR1B1TLR4ESR1PRKCQPIK3CDCTSKMMP2ADRB2PDE1CITGB3

Genes (10): ADRB2, AKR1B1, CTSK, ESR1, ITGB3, MMP2, PDE1C, PIK3CD, PRKCQ, TLR4
Column: fcell-09-742421.nxml--Protein_Name
Caption: were not found in the PDB database. The molecular docking results are shown in **Table 4**  Molecular docking informationAKR1B1TLR4ESR1PRKCQPIK3CDCTSKMMP2ADRB2PDE1CITGB3

Genes (284): ABCB1, ACACA, ACACB, ACE, ACHE, ACP1, ADAM17, ADH1A, ADH1C, ADORA1, ADORA2A, ADORA2B, ADRA1A, ADRA1B, ADRA1D, ADRA2A, ADRA2B, ADRA2C, ADRB1, ADRB2, ADRB3, AKR1B1, AKT1, AKT2, ALDH2, ALOX5, AMY1A, AOX1, APRT, AR, ATAD2, AURKA, AURKB, BACE1, BCHE, BRAF, BRD4, CA12, CA14, CA9, CASP3, CBX1, CCNB1, CCND1, CCNE1, CD44, CDK1, CDK2, CDK5, CDK5R1, CHEK2, CHKA, CHRM1, CHRM2, CHRM3, CHRM4, CHRM5, CHRNA1, CHRNA2, CHRNA3, CHRNA4, CHRNA5, CHRNA6, CHRNA7, CHRNB1, CHRNB2, CHRNB3, CHRNB4, CHRND, CHRNG, CPA1, CPA3, CPB2, CTSB, CTSC, CTSK, CTSL, CYP19A1, CYP2C19, CYP2C9, CYP2D6, CYP51A1, DNM1, DNPEP, DPP4, DPP7, DPP8, DPP9, DRD1, DRD2, DRD3, DRD4, DRD5, EGFR, EIF4A1, EPHX1, EPHX2, ERBB2, ERBB4, ERCC5, ESR1, ESR2, F10, FAAH, FEN1, FES, FKBP1A, FOLH1, FUCA1, GAA, GABRA1, GABRA3, GABRA5, GABRA6, GABRB3, GABRG2, GBA1, GBA2, GDA, GNAS, GRM2, GRM3, GRM5, GRM6, GRM8, GSK3B, H1-0, HCN1, HCN4, HDAC1, HDAC10, HDAC11, HDAC2, HDAC3, HDAC6, HDAC8, HIF1A, HPRT1, HPSE, HRH1, HRH2, HRH4, HSD11B1, HSD17B3, HSD17B7, HSP90AB1, HTR1A, HTR1B, HTR1D, HTR1E, HTR1F, HTR2B, HTR2C, HTR3A, HTR3B, HTR4, HTR5A, HTR6, HTR7, ICAM1, IER3IP1, IGF1R, IKBKB, IL2, IL6, ITGA2B, ITGB3, ITK, JAK1, JAK2, JAK3, KCNA5, KCNH2, KCNK2, KDM1A, KISS1R, LCK, LMNA, MAP2K1, MAP3K5, MAPK1, MAPK14, MAPK3, MAPK8, MAPK9, MAPKAPK2, MARK3, MC4R, MCL1, METAP1, MGAM, MME, MMP1, MMP2, MMP3, MMP8, MMP9, MPO, MTAP, MYC, NAAA, NCOA2, NCOR2, NFE2L2, NOS3, NQO1, NQO2, P2RY1, PAK2, PAOX, PARP1, PARP2, PDE10A, PDE1C, PDE4D, PDE7A, PDE9A, PDF, PDK1, PDPK1, PECR, PGC, PIK3CA, PIK3CD, PIK3CG, PIM1, PLA2G10, PLA2G2C, PLA2G5, PNP, POLR1A, PRKACA, PRKCA, PRKCQ, PRMT3, PTEN, PTGER2, PTGER3, PTGER4, PTGFR, PTGS2, PTK2, RAF1, RELA, REN, RIPK2, RNPEP, ROCK1, ROCK2, RPS6KA3, RXRA, SCARB1, SCN5A, SGK1, SIGMAR1, SLC13A5, SLC18A2, SLC18A3, SLC22A2, SLC29A1, SLC47A1, SLC6A2, SLC6A3, SLC6A4, SLC6A9, SOAT1, SOAT2, SRD5A1, SRD5A2, SYK, TACR1, TARDBP, TDP1, TERT, TK1, TLR2, TLR4, TNF, TOP2A, TSG101, TYR, UGCG, UTS2R, XDH
Column: Table_6.xlsx-Sheet1-Gene
Caption: 636 active compound-predicted target linkages. Details of active compound-predicted targets can be viewed in **Supplementary Table 6**  Active compound-predicted targets  Click here for additional data file

Genes (542): ACAP1, ACP5, ADA2, ADAMDEC1, ADGRE2, ADGRG3, AGAP2, AIF1, AIM2, ALOX5, ALOX5AP, ANKRD33B, ANKRD44, AOAH, APBB1IP, APOBEC3D, APOBEC3G, APOC1, APOE, APOL3, AQP9, ARHGAP15, ARHGAP25, ARHGAP30, ARHGAP9, ARHGDIB, ARHGEF6, ARL11, ATP8B4, BANK1, BASP1, BCL2, BCL2A1, BIN2, BLK, BTK, C16orf54, C19orf38, C1QA, C1QB, C1QC, C1orf162, C3, C3AR1, C5AR1, CALHM6, CAMK4, CARMIL2, CASP1, CASS4, CBFA2T3, CCL11, CCL18, CCL19, CCL22, CCL3, CCL3L3, CCL4, CCL4L2, CCL5, CCL8, CCR1, CCR2, CCR4, CCR5, CCR7, CD14, CD163, CD163L1, CD180, CD19, CD1C, CD1D, CD2, CD200R1, CD209, CD22, CD226, CD247, CD27, CD274, CD28, CD300A, CD300C, CD300E, CD300LF, CD33, CD37, CD38, CD3D, CD3E, CD3G, CD4, CD40, CD40LG, CD48, CD5, CD52, CD53, CD6, CD69, CD7, CD72, CD74, CD79B, CD80, CD84, CD86, CD8A, CD8B, CD96, CELF2, CFP, CHI3L2, CHIT1, CHST11, CHST2, CIITA, CLEC10A, CLEC2B, CLEC2D, CLEC4A, CLEC4E, CLEC5A, CLEC7A, CLIC2, CMKLR1, CORO1A, CR1, CR2, CSF1R, CSF2RA, CSF2RB, CSF3R, CST7, CTLA4, CTSW, CX3CL1, CXCL10, CXCL11, CXCL13, CXCL9, CXCR2, CXCR3, CXCR4, CXCR6, CYBB, CYFIP2, CYRIA, CYSLTR1, CYTH4, CYTIP, DAPP1, DNASE1L3, DOCK10, DOCK2, DOCK8, DOK2, DOK3, DPEP2, DPYD, EBI3, ENPP2, EOMES, EPB41L3, ESR1, EVI2A, EVI2B, EVL, FAM20A, FAM78A, FAS, FCER1G, FCGR1A, FCGR2A, FCGR2B, FCGR2C, FCGR3A, FCGR3B, FCMR, FCN1, FCRL3, FCRLA, FDCSP, FERMT3, FGD2, FGL2, FGR, FKBP5, FLI1, FLVCR2, FMNL1, FOLR2, FOXP3, FPR1, FPR2, FPR3, FYB1, GAB3, GAL3ST4, GAPT, GARIN5A, GATA3, GBP1, GBP4, GBP5, GFI1, GGTA1, GIMAP1, GIMAP4, GIMAP5, GIMAP6, GIMAP7, GIMAP8, GLIPR2, GMFG, GNG2, GNGT2, GNLY, GP1BA, GPNMB, GPR132, GPR171, GPR183, GPR34, GPR65, GPR82, GPR84, GPSM3, GRAP2, GZMA, GZMB, GZMH, GZMK, HAPLN3, HAVCR2, HCK, HCLS1, HCST, HK3, HLA-DMA, HLA-DMB, HLA-DOA, HLA-DOB, HLA-DPA1, HLA-DPB1, HLA-DQA1, HLA-DQA2, HLA-DQB1, HLA-DQB2, HLA-DRA, HLA-DRB1, HLA-DRB5, HOXA11, HOXA9, HOXC6, HOXC8, HRH2, HS3ST2, HSD11B1, HVCN1, ICAM1, ICAM3, ICOS, IDO1, IFI16, IGSF6, IKZF1, IKZF3, IL10RA, IL12RB1, IL16, IL18RAP, IL21R, IL24, IL27RA, IL2RA, IL2RB, IL2RG, IL4I1, IL6R, IL7R, INPP5D, IPCEF1, IRAG2, ITGA4, ITGAL, ITGAM, ITGAX, ITGB2, ITGB7, ITK, ITM2A, JAK3, JAML, KCNA3, KCNJ5, KCNMB3, KLHDC7B, KLHL6, KLRB1, KLRD1, KLRG1, KMO, LAG3, LAIR1, LAMP3, LAPTM5, LAT2, LAX1, LCK, LCP1, LCP2, LILRA5, LILRA6, LILRB1, LILRB2, LILRB3, LILRB4, LILRB5, LIMD2, LRRC25, LRRK2, LSP1, LST1, LTB, LTF, LY86, LY9, LY96, LYL1, MADCAM1, MAFB, MAP4K1, MATK, MCOLN2, MEFV, MFNG, MILR1, MMP25, MMP9, MNDA, MPEG1, MRC1, MS4A1, MS4A14, MS4A4A, MS4A6A, MS4A7, MSR1, MYO1F, MYO1G, NCF1, NCF2, NCF4, NCKAP1L, NCOR2, NELL2, NFAM1, NKG7, NLRC3, NLRP1, NLRP3, NRROS, NUGGC, OLR1, OPRL1, OR2I1, OSCAR, OSM, P2RX5, P2RX7, P2RY10, P2RY13, P2RY6, P2RY8, PARP15, PARVG, PATL2, PAX5, PDCD1, PDCD1LG2, PDE4B, PDE6B, PIK3CD, PIK3CG, PIK3R5, PIK3R6, PILRA, PLA2G2D, PLA2G7, PLAAT4, PLCB2, PLCG2, PLCL2, PLD4, PLEK, PLXNC1, POU2F2, PPP1R16B, PRAM1, PRF1, PRKCB, PRKCQ, PSTPIP1, PTAFR, PTGDS, PTPN22, PTPN7, PTPRC, PYHIN1, RAB37, RAB42, RAC3, RASAL3, RASGRP1, RASGRP2, RASGRP4, RASSF2, RBP5, RCOR2, RCSD1, RGS1, RGS18, RHOH, RIPOR2, RNASE1, RNASE6, RNF183, RTN1, RUBCNL, RUNX3, S100B, S1PR4, SAMD3, SAMSN1, SARDH, SASH3, SCIMP, SCML4, SDS, SELL, SELPLG, SFMBT2, SH2D1A, SIGLEC1, SIGLEC10, SIGLEC7, SIGLEC8, SIGLEC9, SIRPB1, SIRPB2, SIRPG, SIT1, SLA, SLA2, SLAMF1, SLAMF6, SLAMF7, SLAMF8, SLC15A3, SLC1A3, SLC2A3, SLC2A5, SLC37A2, SLC9A9, SLCO2B1, SLFN11, SLFN12L, SNAI3, SNX20, SOCS1, SOWAHD, SP140, SPI1, SPIB, SPN, SPOCK2, SRGN, ST8SIA4, STAB1, STAT4, STX11, SUCNR1, SUSD3, TAGAP, TASL, TBC1D10C, TCN2, TDO2, TDRD6, TESPA1, TFEC, TGM2, THEMIS, THEMIS2, TIGIT, TIPE2, TLR1, TLR10, TLR4, TLR6, TLR7, TLR8, TM6SF1, TMC8, TMEM156, TMEM255A, TMEM273, TMEM71, TMIGD3, TNFRSF13C, TNFRSF18, TNFRSF4, TNFRSF8, TNFRSF9, TNFSF13B, TNFSF14, TNFSF8, TNIP3, TRAF3IP3, TRAT1, TREM1, TREM2, TRIM22, TYROBP, UBASH3A, UBD, VAV1, VCAM1, VNN2, VSIG4, WAS, WDFY4, WIPF1, XCR1, ZAP70, ZBP1, ZC3H12D, ZNF683, ZNF831, ZNF85
Column: Table_3.xlsx-Table_S3_Blue_network_nodes_in-fromNode
Caption: gene linkages and the brown module consists of 232 genes and 11316 gene linkages (**Supplementary Tables 3**)  Blue network nodes in WGCNA  Click here for additional data file

Genes (558): ACAP1, ACP5, ADA2, ADAMDEC1, ADGRE2, ADGRG3, AGAP2, AIF1, AIM2, AKR1B1, ALOX5, ALOX5AP, ANKRD33B, ANKRD44, AOAH, APBB1IP, APOBEC3D, APOBEC3G, APOBR, APOC1, APOE, APOL3, AQP9, ARHGAP15, ARHGAP25, ARHGAP30, ARHGAP9, ARHGDIB, ARHGEF6, ARL11, ATP8B4, BANK1, BCAN, BCL2, BCL2A1, BIN2, BLK, BTK, C16orf54, C19orf38, C1QA, C1QB, C1QC, C1orf162, C3AR1, C5AR1, CALHM6, CAMK4, CARD16, CARMIL2, CASS4, CBFA2T3, CCDC24, CCL19, CCL22, CCL3, CCL3L3, CCL4, CCL4L2, CCL5, CCR1, CCR2, CCR4, CCR5, CCR7, CD14, CD163, CD163L1, CD180, CD19, CD1C, CD1D, CD2, CD200R1, CD209, CD22, CD226, CD247, CD27, CD274, CD28, CD300A, CD300C, CD300E, CD300LF, CD33, CD37, CD38, CD3D, CD3E, CD3G, CD4, CD40, CD40LG, CD48, CD5, CD52, CD53, CD6, CD68, CD69, CD7, CD72, CD74, CD79B, CD80, CD83, CD84, CD86, CD8A, CD8B, CD96, CELF2, CFP, CHI3L2, CHST11, CHST2, CIITA, CLEC10A, CLEC2B, CLEC2D, CLEC4A, CLEC4E, CLEC7A, CLIC2, CMKLR1, CORO1A, CR1, CR2, CSF1R, CSF2RA, CSF2RB, CSF3R, CST7, CTLA4, CTSW, CX3CL1, CXCL10, CXCL11, CXCL13, CXCR2, CXCR3, CXCR4, CXCR6, CYBB, CYFIP2, CYRIA, CYSLTR1, CYTH4, CYTIP, DAPP1, DNASE1L3, DOCK10, DOCK2, DOCK8, DOK2, DOK3, DPEP2, DPYD, DSE, EBI3, ENPP2, EOMES, ESR1, EVI2A, EVI2B, EVL, FAM20A, FAM78A, FAS, FCER1G, FCGR1A, FCGR2A, FCGR2B, FCGR2C, FCGR3A, FCMR, FCN1, FCRL3, FCRLA, FERMT3, FGD2, FGD3, FGL2, FGR, FKBP5, FLI1, FLVCR2, FMNL1, FOLR2, FOXP3, FPR1, FPR2, FPR3, FRMD3, FYB1, GAB3, GAL3ST4, GAPT, GARIN5A, GATA3, GBP1, GBP2, GBP4, GBP5, GFI1, GGTA1, GIMAP1, GIMAP4, GIMAP5, GIMAP6, GIMAP7, GIMAP8, GLIPR2, GMFG, GNG2, GNGT2, GNLY, GP1BA, GPNMB, GPR132, GPR171, GPR183, GPR34, GPR65, GPR82, GPR84, GPSM3, GRAP2, GRK3, GZMA, GZMB, GZMH, GZMK, HAPLN3, HAVCR2, HCK, HCLS1, HCST, HK3, HLA-DMA, HLA-DMB, HLA-DOA, HLA-DOB, HLA-DPA1, HLA-DPB1, HLA-DQA1, HLA-DQB1, HLA-DQB2, HLA-DRA, HLA-DRB1, HMOX1, HOXA10, HOXA11, HOXA9, HOXC6, HRH2, HS3ST3B1, HVCN1, ICAM1, ICAM3, ICOS, IDO1, IFI16, IGSF6, IKZF1, IKZF3, IL10RA, IL12RB1, IL16, IL18BP, IL18RAP, IL21R, IL24, IL27RA, IL2RA, IL2RB, IL2RG, IL4I1, IL6R, IL7R, INPP5D, IPCEF1, IRAG2, IRF8, ITGA4, ITGAL, ITGAM, ITGAX, ITGB2, ITGB7, ITK, ITM2A, JADE2, JAK3, JAML, KCNA3, KCNJ5, KLHDC7B, KLHL6, KLRB1, KLRD1, KLRG1, KMO, LAG3, LAIR1, LAMP3, LAPTM5, LAT2, LAX1, LCK, LCP1, LCP2, LILRA5, LILRA6, LILRB1, LILRB2, LILRB3, LILRB4, LILRB5, LIMD2, LRRC25, LRRK2, LSP1, LST1, LTB, LY86, LY9, LY96, LYL1, MACROD1, MADCAM1, MAFB, MAP4K1, MATK, MCOLN2, MEFV, MERTK, MFNG, MILR1, MMP25, MMP9, MNDA, MPEG1, MPP1, MRC1, MS4A1, MS4A14, MS4A4A, MS4A6A, MS4A7, MSR1, MYO1F, MYO1G, NCF1, NCF2, NCF4, NCKAP1L, NCOR2, NELL2, NFAM1, NKG7, NLRC3, NLRC5, NLRP1, NLRP3, NRROS, NUGGC, OPRL1, OR2I1, OSCAR, OSM, P2RX5, P2RX7, P2RY10, P2RY13, P2RY6, P2RY8, PARP15, PARVG, PATL2, PAX5, PCED1B, PDCD1, PDCD1LG2, PDE4B, PDE6B, PERP, PIK3CD, PIK3CG, PIK3R5, PIK3R6, PILRA, PLA2G2D, PLA2G7, PLAAT4, PLCB2, PLCG2, PLCL2, PLD4, PLEK, PLXNC1, POU2F2, PPP1R16B, PRAM1, PRDM1, PRF1, PRKCB, PRKCQ, PSTPIP1, PTAFR, PTGDS, PTPN22, PTPN7, PTPRC, PYHIN1, RAB37, RAB42, RASAL3, RASGRP1, RASGRP2, RASGRP4, RASSF2, RBP5, RCOR2, RCSD1, RENBP, RGS1, RGS18, RHOH, RIPOR2, RNASE6, RTN1, RUBCNL, RUNX3, S1PR4, SAMD3, SAMSN1, SARDH, SASH3, SCIMP, SCML4, SDS, SELL, SELPLG, SFMBT2, SH2D1A, SIGLEC1, SIGLEC10, SIGLEC7, SIGLEC8, SIGLEC9, SIRPB1, SIRPB2, SIRPG, SIT1, SLA, SLA2, SLAMF1, SLAMF6, SLAMF7, SLAMF8, SLC11A1, SLC15A3, SLC1A3, SLC2A3, SLC2A5, SLC37A2, SLC39A4, SLC9A9, SLCO2B1, SLFN11, SLFN12L, SNAI3, SNX10, SNX20, SOCS1, SOWAHD, SP140, SPI1, SPIB, SPN, SPOCK2, SRGN, ST3GAL5, ST8SIA4, STAB1, STAT1, STAT4, STX11, STX1B, SUCNR1, SUSD3, TAGAP, TASL, TBC1D10C, TBXAS1, TCAF2, TCN2, TDO2, TDRD6, TESPA1, TFEC, TGM2, THEMIS, THEMIS2, TIGIT, TIPE2, TLR1, TLR10, TLR4, TLR6, TLR7, TLR8, TM6SF1, TMC8, TMEM156, TMEM273, TMEM71, TMEM86A, TMIGD3, TNFRSF13C, TNFRSF18, TNFRSF4, TNFRSF8, TNFRSF9, TNFSF13B, TNFSF14, TNFSF8, TNIP3, TRAF3IP3, TRANK1, TRAT1, TREM1, TREM2, TRIM22, TRPV2, TSPAN33, TYMP, TYROBP, UBASH3A, UBASH3B, UBD, VAMP5, VAV1, VCAM1, VSIG4, WAS, WDFY4, WIPF1, XCR1, ZAP70, ZBP1, ZC3H12D, ZNF385A, ZNF683, ZNF831, ZNF85
Column: Table_3.xlsx-Table_S3_Blue_network_nodes_in-toNode
Caption: gene linkages and the brown module consists of 232 genes and 11316 gene linkages (**Supplementary Tables 3**)  Blue network nodes in WGCNA  Click here for additional data file

Genes (210): ABCB1, ACACA, ACP1, ADAM17, ADH1A, ADH1C, ADORA1, ADORA2A, ADRA1A, ADRA1D, ADRA2B, ADRB2, AKR1B1, AKT1, AKT2, ALDH2, AOX1, APRT, AR, ATAD2, AURKA, AURKB, BACE1, BCHE, BRAF, BRD4, CA12, CA14, CA9, CASP3, CBX1, CCNB1, CCNE1, CD44, CDK1, CDK2, CDK5, CHEK2, CHKA, CHRM1, CHRM2, CHRM3, CHRM4, CHRM5, CHRNA1, CHRNA2, CHRNA3, CHRNA4, CHRNA5, CHRNA6, CHRNA7, CHRNB1, CHRNB2, CHRNB3, CHRNB4, CHRND, CHRNG, CPB2, CTSB, CTSC, CTSK, CTSL, CYP2C19, CYP2C9, CYP2D6, CYP51A1, DNM1, DNPEP, DPP4, DPP7, DPP8, DPP9, DRD1, DRD2, DRD3, DRD4, EGFR, EIF4A1, EPHX1, EPHX2, ERBB2, ERCC5, F10, FAAH, FEN1, FKBP1A, FUCA1, GBA1, GBA2, GDA, GNAS, GRM2, GRM3, GRM5, GRM6, GRM8, GSK3B, HDAC1, HDAC10, HDAC11, HDAC2, HDAC3, HDAC6, HDAC8, HPRT1, HPSE, HRH1, HRH4, HSD11B1, HSD17B3, HSD17B7, HSP90AB1, HTR1A, HTR1B, HTR1D, HTR1F, HTR2B, HTR3A, HTR3B, HTR6, ICAM1, IER3IP1, IGF1R, IKBKB, IL6, ITGA2B, ITGB3, JAK1, JAK3, KCNA5, KCNH2, KDM1A, KISS1R, LMNA, MAP2K1, MAPK1, MAPK14, MAPK3, MAPK8, MAPK9, MAPKAPK2, MARK3, METAP1, MME, MMP1, MMP2, MMP3, MMP8, MMP9, MPO, MTAP, NAAA, NCOR2, NQO1, NQO2, PAK2, PAOX, PARP1, PARP2, PDE10A, PDE4D, PDF, PDK1, PDPK1, PECR, PIK3CG, PLA2G10, PLA2G2C, PLA2G5, PNP, POLR1A, PRKACA, PRKCA, PRMT3, PTEN, PTGER2, PTGER3, PTGER4, PTGS2, PTK2, RAF1, RELA, REN, RIPK2, RNPEP, ROCK1, ROCK2, RPS6KA3, SCARB1, SCN5A, SIGMAR1, SLC22A2, SLC29A1, SLC47A1, SLC6A2, SLC6A3, SLC6A4, SOAT1, SRD5A1, SRD5A2, TACR1, TARDBP, TDP1, TK1, TNF, TOP2A, TSG101, TYR, UGCG, UTS2R
Column: Table_7.xlsx-Sheet1-Gene
Caption: active compounds and 561 linkages were attributed to main active compounds and common targets (**Supplementary Table 7**)  Common targets  Click here for additional data file

Paper: PMC8502965 (part 1 of 2)
